Gene lists read by software from the paper's tables and supplementary files (Rummagene). Names were converted to human gene symbols, whatever the organism studied; row order is not kept.

Genes (240): KLHL3, INSIG2, TBC1D8, ALDH1A2, CDC42EP3, DOCK4, VWF, CSGALNACT1, KIT, DEPP1, RGS5, PODXL, TEK, PLCL1, DBT, RAPGEF5, TNFRSF11B, MGP, GATA3, VAMP8, MTCL1, CLEC1A, AP1AR, PLPP3, ZFHX4, TSPAN14, CLDN5, SYNE3, WSB1, ADGRL2, SLF2, RASGRP3, ABCG2, EMX2, PROCR, HOXB7, PTPRB, B4GALT6, SNCA, PDE4B, ARG2, TNFSF10, ARHGAP12, MMRN1, STC2, TACSTD2, NFIB, CCL15, PRKCH, MAF, RAPGEF6, LAMB1, PRKAR2B, SEC14L1, NAB1, SUOX, DUSP6, SVIL, FRMD4B, IL33R, NCOA2, MPDZ, PIK3R3, SOX18, EMCN, HOXA5, EWSR1, EYA1, TGFBR2, LMO2, BCAT1, ENTPD1, MGST2, NRP2, TFPI, TM4SF1, ICAM2, THSD1, VEZF1, PPP1R16B, PPP1R3D, NOTCH1, DAPK1, SHOX2, CD93, MAB21L1, EDN1, SSX2IP, BAZ2B, HTR2B, SLC1A1, CDKN1C, HCLS1, REV3L, ITPKB, JAG1, ZFPM2, LPIN1, JAG2, ENPP4, RAC2, THBD, HOXA9, ATP6V1A, IFI27, CLEC2B, PGF, ADGRG6, WEE1, MIDEAS, PDE5A, MECOM, ZMAT3, PIR, EPHA2, MCAM, BMP4, NOS3, GABBR2, CITED2, CDH5, RGS4, TXNIP, MAP2K6, DYSF, ADGRL4, LPAR6, TFEC, TOX, TFAP2A, TNFSF18, N4BP2L2, CARD8, MEIS1, KRT18, FABP4, LDB2, NOVA1, AMOTL2, KITLG, MALL, ANGPT2, PSAT1, GNA14, EFEMP1, PLXNA2, TNFSF4, NRN1, PTPRE, TCF7L2, TSPAN12, SNRK, SMAD1, BMP6, RAB29, SPAST, GPSM2, MFNG, STARD7, TRIB3, ZNF22, CDKN1B, ITGA6, HHEX, PNMA2, IL6ST, RIPOR2, CXCR4, MTUS1, EMILIN3, ERG, LAPTM5, GATA6, PLAU, GNS, ARHGDIB, TBX5, MACF1, ARHGEF15, LYPLA1, WASF2, CAVIN2, LYVE1, RGL1, ESM1, MEOX2, MERTK, ST3GAL6, ADH1B, MMP10, TRPC6, SMC3, BMX, TM6SF1, FLI1, TAL1, PALMD, ROBO4, UTRN, PTGER4, ZBTB18, TIE1, EFNB2, ADGRF5, NRCAM, PIK3R1, ABLIM1, ZNF185, KPNA5, KAT6B, MEF2C, SOX17, PDE2A, PRKACB, JUP, PKIA, STAB1, PLD1, PECAM1, CDC25B, NR2F2, RNASE1, SHTN1, EFNA1, ZNF302, FZD4, ERMAP, HOXA10, CALCRL, CHST1, CSF2RB, SLC38A1, GAS1, PLEKHO2, FOXO1, MMP1, PRKX, KIZ, KDR, MBNL2
Column: pmed.0030002.sd004.xls-Foglio1-Unnamed_7

Genes (1112): LRRTM2, GNGT1, CCL3, RBFOX2, CSNK1G1, YBX3, NPY, PGF, TAT, JUNB, CDC42BPA, TACSTD2, RAI2, GAGE8, MAPK8IP3, ACSM1, ART4, TEX13A, EDF1, MASP2, ADRA2C, FGA, NCAM1, ISLR, CD28, IGFBP2, SIGLEC7, CACNA1C, MTNR1B, CFTR, MYL10, CXCR5, MAP3K8, USP2, MEOX2, NDUFA7, CD3G, COQ7, KIAA0408, PKP1, FGF21, RASGRP2, TRIOBP, PKP2, ITGA8, RIOK3, GUCY2D, CFHR1, PTK7, NHLH2, PAX3, KIR3DL2, SHC2, MTRF1L, COCH, UCN, H4C14, TRO, ADAP2, HOXD9, GRIP1, SYT12, NUAK2, CLDN8, C11orf16, MAPK8IP1, BCL2L10, FBN2, LTB4R2, FXYD2, VCAM1, LITAF, CAPN11, SIX6, ACSM3, CD6, MAF, TSC22D3, ITGB4, IRS1, IL33, OASL, RPL10L, SSX5, F3, ABAT, DOP1A, ALPK3, PSG1, SPANXC, LILRA3, PLPP3, TNXB, TOX3, PITPNM3, SCNN1A, TREX1, WSB1, RGS12, TBX21, KNL1, AMPD3, MYBPC3, SERGEF, HS3ST1, SLC9A2, MYO7A, LZTS1, NAP1L4, ICAM1, ADAM7, CSF2, ARF6, TP53I11, OPRM1, ATF3, IL12B, TBX5, TNFSF10, CD24, IGFBP3, CCL23, CALCA, CADM3, SV2C, CALR, SPATA1, TNFRSF25, PPIB, GALNT3, SULT1E1, PACRG, CXCL2, CPNE6, DNAJC6, FST, IFNA13, TNFRSF1B, POLR2J, CYP2B6, ASIC2, HPX, ADCY9, CAMTA1, LGALS3BP, CRYBG2, FGF2, CXCL14, FUT7, RRP12, FASLG, SLC45A2, SDS, ZNF292, KRT17, SLC23A2, MAP2K7, CDS1, SORBS2, ABCA1, CDH11, SNTG2, SOX4, HP1BP3, ATOH1, TSHZ1, PPP1R1A, PAX8, H3C2, DUSP8, RRAS, KIAA0319, NLGN3, MYBPH, NKX2-5, ZNF442, NAT2, H3-4, TBX10, PRKN, TAF4, IGSF3, MAOA, TNNT2, RIMS2, DLX4, MAPK8IP2, BGN, BAIAP2, H3C3, SIM2, AIF1, ADAM29, PEX16, AZGP1, CD1E, BATF, PYGM, AGTR1, WT1, FABP4, ZNF335, NFATC1, ABLIM1, CHST1, TBX2, PTPN22, NME5, IL5RA, CELSR1, SNRPD2, SLIT3, HSPA6, ITGA2B, SLC13A4, BMPR1A, ELOB, PRDM1, CTSH, BCL7A, IL7R, CTSW, MSC, TRA, NRIP1, CASP1, LAMA2, PCDHB1, SEPTIN5, CTAG1B, APOE, TREML2, SEMA7A, FCAR, LDLRAD4, FGFR1, LIN7A, NIPAL3, CACNA1B, S100A14, LDLR, TCN2, RAP2B, FBN1, WAS, NPR3, PTGER3, FABP6, TNFAIP3, GGT1, CEACAM7, AZU1, CCR4, PPARG, MS4A6A, MUC16, MRPS12, FCGR2B, GNA11, TSHR, RCN3, KRT7, EBP, KCNS1, SLC22A14, IL17RC, USE1, SLC16A5, PMEL, PDE1B, EDDM3A, EGR4, PTMS, SAFB, SOX15, SELE, VCX2, WASHC4, COL21A1, EIF5A, LYL1, AFF3, TLL2, PON3, UCP1, GJA5, ABCA8, FUCA1, SMARCD3, EFNB2, HDAC6, FGF3, CAMK1D, RAX, IGFBP5, CXCL10, TAGLN, SLC22A6, CXCL12, SERPINA6, ARL4C, PDE11A, WNT1, ICAM5, AP3B2, OPRPN, CGREF1, SLC5A2, HNRNPH1, PQBP1, GPR161, KRT5, CDH8, PSG3, CADM1, ZSWIM1, ROM1, GPR135, PDE4C, FGF8, DAB1, GTPBP1, S1PR4, CELA2B, AMBP, TNFSF15, VGLL1, CCL20, RBP1, SLC27A2, SLC1A7, KCNJ5, PRF1, TNS1, CDK5R2, SPDEF, PAPOLG, IFITM1, EBI3, B3GNT4, MSR1, H2AC14, ACOX1, NECTIN1, GJA4, KRT4, OXTR, GAS6, DTX2, INHBA, ZNF467, MATN2, COX7A1, CHAT, EPHA5, PCDH7, ASCL1, LCK, FGFR3, CPN1, KCNAB1, CREB3L1, RPL27A, CLTA, HBD, RGS6, ZMYND10, HPCAL4, ADGRL3, VWA7, CXXC4, MYH3, VCAN, EYA2, CDHR5, SLF2, NPTXR, SS18, GPNMB, PTPRC, KIT, LEF1, H4C7, FGF18, TLE4, DAAM1, CCL7, TCF21, MYCN, CRYBB1, HBE1, HERC5, HSD17B14, TYROBP, PICK1, TRPV6, LEPR, ALPI, PBXIP1, MPP2, CMKLR1, CCKBR, SFTPB, C3AR1, CD69, IFIH1, ELN, SNTB2, CRYBA1, ATF5, H1-5, AKAP13, SSPN, RIN3, RNF144A, NEUROD4, RSPH6A, RARB, ALDH1A1, CTNND2, SMOX, L3MBTL1, OTUD7B, MLC1, ADH1A, KCNQ4, FOXO4, PITX1, FGR, ADRA1A, PALMD, P2RY11, H1-4, CYP1A1, TTC4, TAF6L, KCNK10, RAMP2, LMO1, UPP1, NUAK1, CITED1, BLTP1, GPR39, GUCY1A1, PHF7, MC2R, SPEG, ZNF154, DNASE1, DEFB1, EIF4B, PTPN7, ABO, GPR171, SPRED2, INHBB, CCN4, CYP27A1, PTGDR, RRAD, ANK2, NEU2, ABCD1, P3H4, RPL15, PSG9, TSPAN15, TBXT, ADAM28, AUTS2, TPD52, DHX29, CTNNB1, AKAP6, ESRRB, SOX21, EDA, EPS8L1, ZBTB16, MGP, DYRK4, HAPLN2, ALLC, COL9A1, ETV7, MYBPC2, COL1A1, NFKBIA, CRTC1, TBL1X, SPI1, BHMT, TPM1, MYF5, TTC39A, TCF3, BARX1, SNAP91, FHIP2B, TAPBPL, CD244, BEST1, AGAP2, CIITA, DRP2, ATP8B1, H2AC18, MAFB, PRB4, OR2F1, LY9, FBLN2, LCAT, RHBG, CDK13, HSD3B1, DCN, COL14A1, ENTREP1, DGKI, NNMT, P2RX7, KCNMB4, ADA, SMC5, CAMP, HOXC13, UCP3, SAT1, CCL2, LAP3, PCDH11Y, H3-3A, E2F2, NPTX1, ADRA1D, LSAMP, DRD2, CXCR2, SPACA9, SYT5, GSG1, MEGF8, HBA1, CACNA1A, KNG1, ZSWIM8, GRK3, PLN, ITM2C, IFNGR1, TRPV5, WFDC8, MPL, COX6B1, YWHAE, TNK1, EDN1, GCGR, RARRES1, P2RY6, GTF2A1, MYO1F, RND1, CFAP410, SPN, CIZ1, COL6A3, TPMT, FZD2, RGS13, GUCY1B1, SLC16A2, UBE3A, DIO3, FUT9, PSMB3, FBLN1, EPHA3, SHH, TSPAN7, PAX6, DEPP1, BTG3, GPD1, LHX2, F5, MNX1, RARA, PTGS2, SORL1, HTR7, SP100, GALNT8, CAMK2A, MEST, HSD11B2, IRF6, CRHR2, AVP, G3BP1, BLOC1S1, VCY, VAPB, COPE, CTRC, TFPI, PRB1, ACADL, KCNH1, ADRB1, LIMK1, DNASE2, SEZ6L, SLIT2, PIWIL1, ASS1, FOXD3, TRIM14, GLRA1, KCNB1, MMP11, ZNF277, P2RX2, ESS2, IL20RA, H1-2, BDKRB1, MAT2A, H2AX, HGD, ALOX5, CADM4, DCTN3, FUT6, HGFAC, HAS1, FOXA2, H4C1, POU2F3, PPP1R12B, HTR1F, METTL5, CACNG2, DENND2A, ATXN7, MSI2, CDH22, SELP, NCOR2, UPK2, GUK1, CHRNA4, HNF4A, MAPKAPK5, CYP3A4, TWIST1, MPIG6B, SCNN1D, MTNR1A, UGT2B17, PDGFB, LAMP3, TP73, ID4, EFNA1, GRM5, ZNF711, AQP1, GSN, CREBZF, CXCR3, IL16, TMEM187, AGRN, CDC42, SCAND1, TBC1D1, CFHR2, RRAGB, ADARB1, TCIM, HSD17B2, IGF1R, RAB3B, CD4, C3, PHACTR2, ADAMTS2, CCDC170, BIRC3, KIF17, CTBP1, COL8A1, NOCT, TSBP1, GPRC5B, PDGFA, ARHGEF5, HLA-DOA, PDE6A, MUC4, HBZ, CACNA1H, ANKMY1, H3C1, SPON1, BCL2, GLP1R, MYOZ3, MARCKS, AHSP, CAMK2B, KCNH6, OPLAH, UTP14A, KCNQ1, COL4A3, CD70, IFIT1, NEBL, NMRK2, UBR4, HSPA2, LIMD1, ATP2B3, PTPRT, SERPINA10, PTHLH, POLH, POMC, NRXN2, LMO4, IL13, PTPN1, DMPK, GAP43, H4C8, PRKCG, CRYGB, ENPP2, CXCL5, PCYT1B, NRG1, NDUFA13, TG, PLAAT1, PRRG2, UBE2I, GYPE, PCDHGC3, JAK1, DESI2, CYP2A6, BTD, PDE4D, IRX5, NDN, FGF5, SULT2B1, VPS45, TTF1, ITGAX, AGTR2, CYTH4, CORO2B, ADGRF5, KAZALD1, GRM4, TGFB2, CELA1, EIF3G, ALDOB, KCNQ2, TMSB4Y, CNGB3, ZC3H15, SERPINI2, ICOSLG, JAG1, CXCL1, CD22, RBKS, CSH1, ERBB2, TSKS, NUP210, IL23A, NRAP, SGCE, SERPINA5, ALPP, HEPH, CDH15, ZC3H7B, ABCG2, CYBA, MGMT, COBL, CES1, MN1, SLC26A1, RPL5, APC2, DPP4, KIR3DL1, MYL5, ALDH3B1, NDUFC2, CLDN3, XPNPEP2, KCNA10, IL13RA1, EHD3, CRIP1, RPL3L, ST3GAL4, SPIDR, HSD11B1, SET, DNASE1L2, IGFBP7, ANGPTL4, ABCC6, INSL4, TADA3, MYOG, KCNJ12, C6orf62, PRO2268, GSC2, TMEM59L, CTAG2, ASIC3, KDELR3, NDUFA2, EXOC7, GRM8, GUCA1B, SVIL, KIF1C, ADAM22, MTMR7, ZNF235, GIPC2, SLC39A8, FGFR2, PIR, RS1, ELF3, RGS3, VASH1, MMP24, SEMA3B, MYO3A, HOXC6, ZBTB32, CDC14A, BMP4, H2AC11, RFC5, ROCK1, AKAP7, HLA-DRB4, AGR2, NPPA, CDH19, FGF17, H4C4, BAIAP3, KLF4, NPAT, DUX1, HP, MMP13, TMOD1, SORBS1, SSH1, HCN2, SLC12A8, ALCAM, WNT6, AQP5, CALD1, CDH13, CSF2RA, B4GALT4, PPP1R9A, MPO, FARS2, ANXA2, SRC, CA14, RETN, LILRB1, PLA2G4C, SULF1, LRRN4, NOL7, METAP2, A2M, CACNA1D, SUMO2, GPX6, CSF1, FN1, GABRB3, ATP9A, DACH1, SLC7A4, COPS7B, IL2RA, NGB, MMP12, VWF, RYBP, HSPA1A, PRDM16, B3GALT5, CSDC2, CD163, SOX3, TLR7, GRIK1, GNA15, PDGFRL, GJB3, SLC2A10, CACNA1G, CCL19, NCR1, TF, STK4, GCA, TNP1, TNNT3, COMP, ITGAL, MMP26, RAPGEF4, LILRA5, DRD4, HPCA, AKAP4, KLKB1, CYLC1, PLVAP, TREX2, SDCCAG8, GULP1, CXCL3, SGCA, THBS1, BBOF1, MTMR8, TXNIP, INS, SLCO2A1, ADCY8, LTC4S, MC3R, ATF7, CPE, CDKN2D, IDS, TRAM1, MORC1, CRHR1, ZNF148, INHBC, PTPRN2, PADI1, ACAP1, PTGDS, RNASE3, TRMT2A, APPBP2, STAU2, LAMC3, IRGC, CHD5, CNTN6, C1QTNF1, TRRAP, HOXB1, GH2, CLU, MAP3K1, EPB41L1, ALDH5A1, GZMK, DNMT3L, N4BP2L1, APOB, SOD2, SPANXA1, TRIM33, DCLK1, MOCS1, CCL13, LPAR2, STAP2, NR2F6, IGF2, NT5M, DIO1, ALOX15B, KLK10, CHRNB4, CARF, S100A4, PDHA2, CCR7, MYH10, PDE4A, H4C11, DBP, ABCA2, ZFP36L2, CTSF, AVPR2, MYH14, CDH1, IL13RA2, NGF, RLN1, SPTBN1, NTN3, ABCF2, IGFBP1, ANO2, CNGB1, GRIN2D, PTPN6, TM4SF5, MCHR1, MUC5B, CALML5, GPR20, FGL2, LILRB3, SNCAIP, CD300C, LTB, AMPH, APOBEC1, TNFRSF6B, CDH6, CDK18, HRH4, RUNX1, MOG, CRNN, GDF10, MED14, CLSPN, DTNB, MLANA, CD86, CDKN1C, MLF1, GNAO1, IL32, ADAM8, SERPINE2, NF2, IL7, ITPR3, CYP1A2, KCNC2, PTOV1, ENTPD1, CLDN11, KRT6A, PADI3, CAV2, WNT4, LRP3, CRYAA, CDH2, SH2D1A, ADRA1B, MAPK4, GYG2, PILRA, CD34, MEF2B, PTGER1, CACNG3, SEMG1, RERE, IL18RAP, SP110, IER3, RNF122, ANXA9, COL6A2, CX3CL1, SELPLG, SEMA5A, DOP1B, ATP2A3, DNAH9, MEOX1, HLA-DPA1, MST1, CXCL11, IL1RN, LECT2, NKTR, SLC16A8
Column: pmed.0030002.sd001.xls-Foglio1-Unnamed_1
Caption: one time point. Using these criteria, anti-hCMV antibodies were found to upregulate 1,645 transcripts (**Dataset S1**)  Genes Upregulated in Endothelial Cells at 4 and 8 h of Incubation with Anti-hCMV Affinity Purified Antibodies(689 KB XLS)  Click here for additional data file

Genes (6): BLTP1, CLTA, TNXB, ZSWIM8, COL4A3, BAIAP3
Column: pmed.0030002.sd001.xls-Foglio1-Unnamed_12

Genes (1110): COPS7B, CXCL5, ADRA1B, AVPR2, LDLR, CDH11, OTUD7B, GCA, FABP6, LIMK1, HDAC6, ADAM8, THBS1, MEST, GULP1, ESRRB, RNASE3, CA14, COL8A1, MYL5, FGF8, CYP2B6, CCKBR, CXCL1, KDELR3, NGF, HSD17B2, IER3, RS1, IL20RA, LY9, COPE, CASP1, CXCR3, BATF, FARS2, IRS1, DUX1, PCDHGC3, AIF1, DHX29, SLC22A14, C3, MYO7A, SOX4, C11orf16, SPON1, H4C4, MOCS1, SNAP91, ATXN7, NOL7, TAF6L, PPP1R1A, DAB1, DEPP1, ZNF711, CX3CL1, MN1, FGF3, CDH2, SORL1, KAZALD1, PDGFRL, RLN1, RPL15, CD34, SULT2B1, HSPA1A, SLC39A8, CDC14A, SLCO2A1, CYP2A6, NCAM1, MORC1, CTSF, GTF2A1, IL32, SLC22A6, RAI2, SIGLEC7, PRB4, TPD52, SRC, CALCA, SUMO2, CORO2B, PTGDR, ADAM28, CFHR2, KCNB1, ASIC2, ATF7, ITGAX, APC2, PCYT1B, HTR7, TAGLN, MYO3A, CNGB1, KCNS1, CDH1, FGF2, ITPR3, DRD4, DLX4, TNP1, MYL10, DMPK, LRRN4, NUAK2, TRRAP, PTPRT, PITPNM3, PPARG, NDUFA7, WSB1, SET, ITGB4, SELP, WNT4, SNTB2, DRP2, S100A4, COL6A3, E2F2, SLF2, FCAR, TNFSF10, H4C14, CDH8, NRAP, LIMD1, FBLN2, BGN, BCL2, TSBP1, PTPN1, WASHC4, CYTH4, FASLG, TRPV6, FUT7, ADCY9, B3GNT4, IGFBP5, TCF21, H1-4, HCN2, BMP4, LIN7A, ATOH1, CCDC170, KCNK10, OR2F1, SSPN, RARB, TNFRSF25, CRYAA, ZNF235, CDHR5, MED14, CRYBB1, PTPN22, SAFB, PBXIP1, A2M, OPLAH, RPL10L, ADAM22, CIZ1, CYP1A2, LTB4R2, HGFAC, MTMR7, CDK5R2, PADI3, EXOC7, GRIP1, C3AR1, PPIB, SLC27A2, AKAP7, LAMP3, UBR4, CACNG2, CRYGB, IGFBP1, LDLRAD4, SELE, CCL13, MLANA, COL6A2, HOXD9, TSPAN7, KLK10, ALDH5A1, MOG, BTD, PSG9, MAOA, CAV2, TRO, OXTR, ALDH1A1, MMP13, ZMYND10, ABAT, PSG3, ALOX15B, CARF, PICK1, TADA3, AGR2, CTAG2, IL1RN, EPHA5, FXYD2, FOXD3, ZNF148, SP100, GNGT1, COX6B1, SPEG, PTHLH, WT1, KIAA0408, SDCCAG8, GNA15, VWF, DNASE1L2, SPIDR, MGP, EGR4, SEMA7A, SLC7A4, GUCA1B, FBN2, DIO1, BCL2L10, SLC26A1, NPPA, NCR1, SEMA3B, DNASE2, PHF7, IFIT1, FOXO4, NPR3, IL13RA1, CXCR2, HP1BP3, LAMA2, PTGDS, ENTPD1, HBA1, SS18, KCNQ1, CEACAM7, CITED1, SOD2, TBX10, NLGN3, MUC16, MYBPC2, CAPN11, GNAO1, HSD11B2, FGA, LECT2, IGF1R, CREBZF, ALPK3, FGF21, PGF, ALDH3B1, CD1E, GZMK, PEX16, SELPLG, IGF2, METAP2, IL2RA, N4BP2L1, SLC13A4, ZNF154, CHRNA4, PDE4C, RRAS, CRYBA1, ABCG2, MTNR1B, GAS6, CYLC1, IDS, FUT6, SNTG2, CDKN1C, GPR135, CACNA1C, EDDM3A, NNMT, FBN1, GPR39, RCN3, HP, GCGR, H4C1, PTGER3, CLU, CXCL11, NDN, AZU1, TRAM1, EHD3, GSN, VPS45, ABCC6, LPAR2, GJB3, KLKB1, MAF, PRDM1, HOXC13, RETN, CES1, HAPLN2, TAF4, INHBB, KCNQ2, CAMK1D, MYH3, B4GALT4, SPATA1, AMPD3, ABO, COL9A1, HAS1, CD163, RARRES1, ELN, TTC39A, TFPI, ANK2, GRM5, CELA1, IGFBP7, CD6, AGAP2, TRIM33, SAT1, CALR, HEPH, PDE4A, ASS1, IFIH1, DOP1B, SPRED2, GABRB3, MUC4, POLH, UCP1, NCOR2, GH2, CACNA1A, INSL4, MATN2, TNFAIP3, GPNMB, SCAND1, KCNH1, CCL20, VAPB, B3GALT5, SPN, MLC1, UBE2I, DACH1, HPX, ADGRF5, TREX2, RAX, MEOX2, SORBS1, ITGA8, RYBP, MMP11, MAPK8IP2, LAP3, CDH22, CFAP410, SHH, MRPS12, NPTX1, MAT2A, ALCAM, NPY, CHD5, UGT2B17, MGMT, KRT5, EYA2, MSC, SLC16A8, ALPP, MC2R, BCL7A, COL1A1, DOP1A, DBP, KCNC2, ARL4C, ABCA8, VWA7, DCLK1, EDA, IGFBP3, NDUFC2, H1-5, ASIC3, RIOK3, CSH1, SNCAIP, FBLN1, RGS3, EIF3G, GTPBP1, MPL, BAIAP3, TCF3, PON3, SERPINA6, IL7R, UCP3, CCR4, MAPK4, SSH1, SLC5A2, PDGFA, ATP2B3, ADAM7, CRIP1, KCNMB4, YBX3, ADA, CXCL2, ELOB, RBP1, TSHZ1, GUCY1B1, P2RX2, DTNB, H4C8, DUSP8, OPRPN, TACSTD2, HNF4A, ID4, VGLL1, SIX6, LEPR, MAPK8IP1, LRP3, GIPC2, INS, PTPRC, DNMT3L, DCN, MLF1, LILRA5, CDK18, ZNF467, PRRG2, ADCY8, DESI2, WNT1, IRGC, CDK13, CDH13, VASH1, CRHR1, SERPINE2, CDKN2D, AFF3, CD300C, CD24, SCNN1D, LILRB3, PRF1, MNX1, ELF3, MAP2K7, MTRF1L, JAG1, TSC22D3, PRO2268, NMRK2, FGFR3, CFHR1, HSPA6, TNNT2, SPTBN1, PRB1, CD22, BLOC1S1, NAT2, LGALS3BP, TNFSF15, CSF1, IL18RAP, DIO3, GSC2, TLE4, PTPRN2, AMBP, H2AC18, CD28, MYBPH, H3C3, GRM8, KLF4, TBL1X, KIR3DL1, COQ7, ADARB1, SORBS2, CLSPN, VCAN, EDN1, PPP1R9A, IL13RA2, HNRNPH1, CSNK1G1, RARA, PACRG, PTOV1, POMC, PDGFB, NPAT, CLDN8, NRIP1, C6orf62, BTG3, KCNJ5, JAK1, GDF10, PHACTR2, ATF5, KIF1C, RNF122, IL16, USP2, MYH10, BLTP1, NFKBIA, TBXT, MYOZ3, DRD2, TREML2, MYF5, UPK2, FGR, KNL1, TM4SF5, P2RY6, EBP, ITGAL, CDC42, CCL2, ABCF2, ALLC, METTL5, SH2D1A, TCN2, PILRA, AVP, TMOD1, BBOF1, CYBA, TGFB2, UPP1, ZNF442, G3BP1, TNXB, JUNB, SV2C, NEUROD4, HSD17B14, PRDM16, PAX8, ZSWIM1, MS4A6A, BAIAP2, KIAA0319, SLIT3, PCDHB1, CDH6, NME5, IL23A, GUK1, POU2F3, PDE6A, MUC5B, P3H4, GRIK1, HBE1, ENPP2, WAS, DPP4, MST1, FST, CMKLR1, EPHA3, AKAP13, TNFRSF1B, STAP2, MSR1, ALDOB, TBX2, PSG1, GAP43, CYP27A1, HOXC6, FHIP2B, ADH1A, LHX2, RGS6, GUCY2D, GLP1R, RPL5, TRIM14, CELSR1, IL5RA, TREX1, LILRB1, MAFB, SLC16A5, APPBP2, TEX13A, KCNQ4, COBL, SMARCD3, LAMC3, HPCAL4, SPACA9, SLC9A2, FN1, NUP210, TAPBPL, TBC1D1, NIPAL3, RAMP2, NRXN2, AGRN, DNASE1, BMPR1A, ADRA1A, MAPKAPK5, FGF18, H4C11, TSKS, CCL19, POLR2J, WNT6, FUCA1, ENTREP1, AZGP1, HPCA, IGSF3, ITGA2B, PTPN6, H1-2, CDC42BPA, APOE, CFTR, RGS13, CACNA1D, HSD11B1, PTGER1, ABCA1, CTNND2, EPS8L1, CD70, PMEL, GLRA1, SCNN1A, CLDN11, DYRK4, SERPINA5, LMO1, GRK3, PDHA2, PTK7, COL21A1, SPANXA1, CADM4, CTNNB1, KRT6A, SOX3, KRT17, UCN, HBZ, PDE11A, BDKRB1, CXCR5, ESS2, TOX3, DCTN3, OPRM1, MSI2, ADRB1, TYROBP, ETV7, CDS1, MARCKS, NFATC1, SULT1E1, TTC4, EFNA1, EIF4B, RRAGB, EDF1, FZD2, RND1, NDUFA13, PAX6, GSG1, RRAD, SNRPD2, ISLR, LEF1, PALMD, CACNG3, SERPINI2, MC3R, TLR7, PLA2G4C, CRNN, FUT9, LRRTM2, IL12B, CACNA1G, PAPOLG, IL13, ROCK1, PDE1B, H2AC11, KCNJ12, SEMG1, RBKS, NUAK1, KRT4, CAMTA1, COL4A3, FGL2, MMP26, GRM4, IFITM1, CHST1, ZBTB32, CXCL14, MAP3K8, SGCA, CRTC1, RRP12, SOX15, ATP8B1, CCN4, FGF5, IGFBP2, ADAMTS2, PIR, H2AC14, AUTS2, ALPI, GPX6, ANKMY1, LITAF, CLDN3, SHC2, SPI1, NF2, CACNA1B, IL17RC, SPANXC, CCR7, ZBTB16, EIF5A, PTMS, PKP2, DGKI, IFNGR1, TRMT2A, NECTIN1, CTAG1B, BEST1, SYT5, P2RY11, CADM1, RERE, FOXA2, ATP9A, KNG1, PKP1, GPR20, SP110, ZC3H7B, SYT12, AP3B2, AQP5, ADRA2C, TXNIP, MPO, LTC4S, GNA11, H4C7, UTP14A, SLC1A7, SFTPB, HGD, TMEM59L, IRX5, S100A14, UBE3A, CELA2B, GJA4, KCNA10, PLVAP, SEZ6L, SPDEF, CTRC, DAAM1, DNAH9, S1PR4, TMSB4Y, ACADL, ABCD1, ATF3, ADAM29, TPMT, MEOX1, TCIM, GJA5, NEU2, RPL27A, EFNB2, MCHR1, TWIST1, ROM1, H3C1, TNFRSF6B, PSMB3, C1QTNF1, PTPN7, RPL3L, IL33, MYCN, FCGR2B, CSF2, PAX3, PDE4D, RAPGEF4, PIWIL1, H3-3A, SERPINA10, APOB, TBX21, LSAMP, TPM1, HRH4, P2RX7, MYO1F, NRG1, NTN3, SLC2A10, HLA-DRB4, ASCL1, VCX2, TBX5, CXCL3, CRYBG2, TG, FABP4, CD3G, DEFB1, HLA-DPA1, MEF2B, PLAAT1, ZNF292, AQP1, CDH19, ST3GAL4, CHAT, ACAP1, TSPAN15, BARX1, DENND2A, KRT7, KCNAB1, INHBC, CD86, RIMS2, CD4, MAPK8IP3, TRIOBP, MYBPC3, PITX1, GAGE8, ALOX5, NHLH2, CAMP, ABCA2, H2AX, ANGPTL4, SEMA5A, RIN3, GGT1, FGFR2, SLC16A2, MTNR1A, IFNA13, ZNF335, SDS, CHRNB4, CALML5, CXXC4, CCL3, PCDH11Y, HTR1F, ZC3H15, LMO4, NEBL, ADGRL3, LZTS1, NKTR, ADRA1D, L3MBTL1, PCDH7, GPR161, CNTN6, STK4, PRKN, KCNH6, TNK1, FGFR1, CACNA1H, CPN1, SVIL, GYPE, CIITA, ANO2, ACSM3, ACSM1, ATP2A3, IRF6, RNF144A, CPE, F5, KIR3DL2, CREB3L1, KIF17, ABLIM1, NKX2-5, ICOSLG, HS3ST1, MMP12, ANXA9, SIM2, SEPTIN5, RAP2B, CPNE6, AKAP6, BIRC3, GALNT3, STAU2, H3-4, PQBP1, SLC12A8, CCL23, NOCT, CSDC2, MYOG, MTMR8, LTB, NGB, BHMT, CNGB3, IL7, SULF1, GPR171, DTX2, VCAM1, SLC45A2, NPTXR, CGREF1, PRKCG, LYL1, AGTR2, CAMK2A, USE1, MAP3K1, MEGF8, GPD1, SGCE, MMP24, COL14A1, SSX5, HSD3B1, MASP2, RAB3B, TTF1, DNAJC6, LCK, TRPV5, PYGM, WFDC8, MPIG6B, LILRA3, CTBP1, TMEM187, ZNF277, AHSP, LCAT, PADI1, AKAP4, GALNT8, CYP3A4, RASGRP2, ERBB2, AMPH, FGF17, CAMK2B, CYP1A1, PLN, CTSH, HLA-DOA, TLL2, CD244, SMC5, CADM3, TSHR, COCH, PPP1R12B, OASL, NDUFA2, CD69, HOXB1, RGS12, ICAM1, RUNX1, NAP1L4, MPP2, CCL7, CXCL12, TAT, COMP, TP73, MYH14, F3, NT5M, ART4, CSF2RA, ITM2C, ADAP2, TNNT3, CTSW, HSPA2, CDH15, NR2F6, RFC5, TP53I11, ACOX1, TNS1, APOBEC1, YWHAE, AGTR1, XPNPEP2, RSPH6A, SLC23A2, EPB41L1, SERGEF, PTGS2, SMOX, CALD1, CRHR2, GPRC5B, ICAM5, GUCY1A1, TRA, SLIT2, INHBA, CXCL10, RHBG, VCY, ANXA2, HBD, COX7A1, ARF6, ZFP36L2, GRIN2D, SOX21, RBFOX2, HERC5, GYG2, PLPP3, H3C2, TF, EBI3, KIT, ARHGEF5
Column: pmed.0030002.sd001.xls-Foglio1-Unnamed_13

Paper: PMC1298939 (part 2 of 2)
